Paper: PMC9760830
Gene lists read by software from the paper's tables and supplementary files (Rummagene). Names were converted to human gene symbols, whatever the organism studied; row order is not kept.

Column: DataSheet1.docx-1-Supplemental_Table_2_Effects_of_butyrate_BUT_and_acetate_ACET_on_gene_expression_during_72-hr_exposure_to_normoxia_CON_or_hypoxia_HYP
Caption: Click here for additional data file
Genes (23): RAB17, SLC16A3, DCLK1, TJP1, SLC5A8, CDH1, ACADM, TGFB1, CLDN4, FAS, HSF1, CHGA, PYY, LYZ, TFF3, SLC16A1, CLDN3, FABP2, HSPA1A, MYO7B, FFAR2, OCLN, ALPI
